Paper: PMC5796072
Gene lists read by software from the paper's tables and supplementary files (Rummagene). Names were converted to human gene symbols, whatever the organism studied; row order is not kept.

Column: ijms-19-00123.nxml--pcGene
Caption: by one due to their implication in oncogenic pathways. Therefore, many lncRNA listed in **Table 1**  Role and therapeutic utility of lncRNAs in breast cancer. lncRNAs implicated in breast cancer pathology are listed and classified in different categories: lincRNA (long intergenic non-coding RNA), bidirectional lncRNA, sense-overlapping lncRNA, sense-intronic lncRNA, and NAT composed of nc|nc or nc|pc transcripts pairs. In the case of nc|pc pairs, the pcGene name is provided. As ncRNAs often display multiple transcript variants, some lncRNAs may belong to multiple categoriesRASSF1CDKN2A, CDKN2BLSAMPDSCAMZBTB37HIF1AHMMRHOXC11HOXA1, HOXA2HOXA3, HOXA4HOXA11PTPRG, C3ORF14TMEM75DNAJC19TP73ZNFX1
Genes (11): RASSF1, ZBTB37, HOXA11, DSCAM, TP73, LSAMP, HMMR, DNAJC19, HOXC11, HIF1A, ZNFX1
